Paper: PMC12790991 (part 1 of 2)
Source: Rummagene, which extracts columns of genes from supplementary tables. Genes are given as human symbols even where the study used another organism, and not in the table's order.

Column: mmc3.xlsx-Parietal_Cells-gene
Genes (157): CDC42EP1, LRIG1, RASD1, BAG3, BNIP5, MRPL12, HLA-DPB1, PLCXD3, GPR155, SDC4, FILIP1L, GSTA1, SLC26A9, EZR, ANGPTL4, GATA6, ARHGEF28, PHLDA1, SIGLEC11, B4GALNT3, HRH2, MPP7, HLA-DRA, SH3YL1, HPN, KCNJ16, ATF7IP2, FGA, CMTM4, PALM2AKAP2, KCNJ15, SLC16A7, SLC25A5, STARD10, CD24, COBLL1, ISG20, SPECC1, CNTD1, LGALS9, PSAP, IDH2, ARHGAP18, RND1, HLA-DPA1, SLC60A1, TMEM132A, GMNN, DCXR, EPN3, NHERF1, DDIT3, NAMPT, CKB, CTSD, CHCHD10, SGK1, CXCL17, SGPP2, TMEM171, C1orf116, VAMP8, ECHS1, COX6C, ATP4A, ALDH1A1, TXNDC17, DST, CCKBR, WWC1, PPIF, APOBEC2, ODAM, EPB41L1, IGFBP7, FTL, RPRM, ATP4B, GOT1, SERPINA3, SERINC2, ABCC5, CBLIF, TRIB1, GCNT2, RAP1GAP, TCN1, BAIAP2L1, TMED6, ATP5MC1, SLC25A4, TRNP1, IQGAP2, MGAT4B, TPD52L1, SULT1B1, ID1, CPA2, TRIM50, INSIG1, PCDH7, SLC2A12, ESRRG, CPM, CD320, DHCR24, ATP1B1, HLA-DQB1, QSOX1, PLOD2, FAM3B, IGFBP2, HIF1A, ALKAL2, CLIC6, NTN4, ITGA6, TM7SF2, FRMD1, G0S2, NOSTRIN, ITIH5, CLDN18, HSPA1A, GSTM3, IGFBP5, PDK4, SLC26A7, PPARGC1A, PPP1R16A, KCNQ1, GREM2, LIFR, GPRC5C, VSIG2, PRSS23, TMPRSS2, GLUL, NR0B2, SELENOP, FLRT3, ID3, PTGER3, CD74, SOX4, ST6GALNAC1, AKR7A3, PXMP2, CYSTM1, PSCA, DUSP4, CYC1, RGMB, UGCG, XBP1, KCNE2, EDN1

Column: mmc3.xlsx-Esophagus_Normal-gene
Genes (154): COL18A1, ERO1A, PTN, TINCR, SERPINB5, LGALS7B, GJB2, MYC, IMPA2, KLK10, PIM1, PAX9, C1orf116, AQP3, KLF5, GBP6, DSG3, GPT2, MAF, KRT13, KRT6A, KRT16, SPRR3, SLC2A1, FABP5, S100A8, SPINK5, SASH1, FSCN1, SPINT1, CALML3, MALL, HCAR3, CAV1, ENO1, THSD4, IL1R2, CBR3, COL17A1, ABLIM1, KLK8, SLC7A5, IRF6, ZNF185, PRSS22, CXCL14, FBXO32, CRABP2, ATP1B3, DENND2C, SH3PXD2A, PLK2, TNFSF10, AOPEP, RND3, S100A9, SAMD9, KRT15, CNFN, PHLDA1, HOPX, TRIM29, WNT7B, SOWAHC, TXNDC17, SESN3, ADH7, EMP1, DSC3, IL1RN, ALDH3A1, SPRR2A, NCOA7, SFN, GLUL, DST, PPL, CAV2, KRT14, TNS4, PMAIP1, CBR1, TSLP, SELENOP, FGFBP1, TACSTD2, CD9, NPR3, S100A2, FLNA, LGALS7, AHNAK2, GCHFR, TXN, S100A11, KRT5, DAPL1, DLL1, TUBB6, SLC7A1, NIBAN2, CH25H, RAP2B, CSTA, ARL4D, PITX1, EHF, EPS8L2, S100A14, MT1X, LY6D, S100A16, GPNMB, TKT, TP63, ZNF503, CSTB, EPS8L1, LYPD3, SDC1, DSP, CAPNS2, CITED2, COXFA4L3, DUSP14, HCAR2, ADM, PKP1, IGFBP5, ALDH3A2, PERP, IL18, TP53AIP1, CLCA2, KRT17, HSPB8, HSPB1, ARL4C, SVIL, SOD2, MOXD1, KAZN, TMEM40, CSRP2, LMO7, OVOL1, PRRG4, PGD, C6orf132, MXD1, DUSP5, CCND2, HSPA2, CHMP1B

Column: mmc3.xlsx-EAC-01-gene
Genes (229): DST, ACHE, MUC3A, DUOXA2, MPZL2, SFN, CLDN23, KLK8, MAP3K13, IFI44L, CRIP2, COL17A1, SERPINE2, SLC1A5, PMEPA1, GCNT3, CEACAM6, MYOF, DUOX2, ISG15, CXCL5, IL32, ASAH1, CDKN2A, PGM2L1, SRD5A3, SOSTDC1, EPAS1, FSTL3, CCND1, CDC42EP5, OCIAD2, CAPN5, RHOD, MBOAT2, TNFRSF21, SLC44A4, SLC40A1, ISOC2, KRT17, LSR, RAMP1, KRT7, GSTP1, ST14, LY6E, UNC93B1, JPT1, GALNT5, MAL2, CFH, SPAG1, TSPAN1, ITGA6, CDKN2B, LBH, PRSS3, PRSS22, STARD10, IFI27, CFB, SPINT2, DDR1, MUC4, TNFSF10, ITM2C, TRIB1, KDELR3, ADAM9, RND3, CTTN, PCDH7, PI3, TIMP1, PLBD1, FXYD3, SMIM31, GALNT7, MROH6, ANO1, MET, NAPRT, SEZ6L2, TM4SF1, CXCL6, SERPINH1, TFPI, SPTSSB, KCNK1, MUC12, DEFB1, MRPL14, MMP7, ITGA2, IGFBP7, CD2AP, MALL, DSTN, KCNE3, RASSF6, HSPA1A, TCIM, CEACAM5, ONECUT2, MYEOV, NNMT, TRIM29, SDCBP2, CCN1, SLC34A2, BCAM, CTSC, CAV2, TPM2, LTBP1, CLDN3, PRSS23, S100A2, PERP, WFDC2, TACSTD2, SFTA2, CLDN7, ADGRF1, SYNGR2, SAMD9, LAMC2, AGR3, H2AC6, UBE2S, KCNK15, INPP4B, GFUS, CLDN4, C12orf75, TPM1, SEMA3C, SERPINA1, PLS3, MXRA5, TSPAN13, PAK1, ERRFI1, SLC7A11, CD55, GALNT3, PTGS2, C19orf33, CYRIB, ERBB3, CAPG, CRABP2, TNFRSF12A, ITGA3, CXCL8, CST6, TMEM238, ATP1B3, CRIP1, S100A6, PDZK1IP1, KLK10, SRGAP1, REG4, ADM, FTL, TSPAN3, EPS8, BACE2, TMEM265, MUC13, MUC2, AMIGO2, DKK1, S100A16, CLDN1, GABRP, GRN, F3, FBXO32, TRIM54, SCNN1A, ANXA2, MGST1, SLC6A14, MUC20, SLPI, TINAGL1, GSN, H1-2, RAD21, FSCN1, TMEM45B, DSG2, POLD3, COA4, COXFA4L3, MACC1, CAV1, ITGB8, BCAS1, SLC38A1, H2BC5, FAT1, S100A11, EPS8L1, AQP3, ARHGAP29, FHL2, CXCL16, VNN1, TFF3, SPINK1, LEFTY1, CRIM1, IGFBP3, ITGAV, CSTB, SPATS2L, CTSH, MYH14, LAMB3, C4BPB, IFI6, CD9, CSTA, VAMP8, MRPL48, SLC14A1

Column: mmc3.xlsx-EAC-03-gene
Genes (214): SPINT1, CLDN3, GABRP, IFI27, MARCKSL1, MALL, PTPRH, ITGA6, MSLN, PRSS22, MUC13, RHOV, CD2AP, HLA-DRB5, TPM1, CFB, GSDMB, APOL1, FXYD3, LAMB3, SRD5A3, ICAM1, TNFSF10, PLAC8, LACTB2, ADGRF1, HLA-DQB1, CXCL1, SPNS2, DSG2, ENO1, ADAM9, PRSS3, COXFA4L2, PLAAT4, VNN1, ATP10B, CEACAM7, EFNB1, MXD1, MUC4, TMC5, JPT1, COXFA4L3, DSC2, KRT17, LGALS4, MUC1, CDCP1, BCL10, MIB2, SEMA4B, ITGA2, BIK, AHNAK2, OAS1, IDH2, MNMIP1, ISG15, ITGB6, HK2, LYN, TYMP, IL32, S100A14, HLA-DRB1, S100A6, KRT8, PERP, ANXA4, EPS8L1, CRIP1, PTPRR, SMIM22, ABHD11, SLC40A1, PKM, SLC44A4, PLS1, F3, TSPAN3, S100A10, CEACAM6, HLA-DPA1, TM4SF1, HLA-DMA, MYH14, TJP3, KRT18, HSPA1B, ANXA2, SLC6A14, SLC6A8, PLA2G2A, LAP3, IFI6, MISP, PKP3, LAMA3, GBP1, SAMD9, CD55, NBL1, HSPB1, TRIM31, CSTB, SLC16A3, EPCAM, TNFAIP2, STAT1, SFN, DUOXA2, ITGB4, DDX60, LCN2, PSMB8, SREBF1, DEPP1, CDC42EP5, BAIAP2L1, WDR72, DNAJB1, SOD2, VEGFA, ITGB8, MUC17, PPIC, ERO1A, CDKN2B, CYP3A5, ASS1, RND3, RPL22L1, TNFSF9, CXCL8, S100A16, CCL28, S100A11, PPP1R12B, HSP90AA1, EGLN3, NIBAN2, C2, DUOX2, MYOF, HILPDA, PLCD3, CACYBP, EPSTI1, SCD, SERPINH1, AGPAT2, HIF1A, RNF213, SPATS2L, CXCL16, CLDN7, SDCBP2, EPS8, GCNT3, MDK, GSN, TGM2, DDIT4, KRT7, HSPG2, LAMC2, SORD, TMBIM1, SERPINB1, TCIM, TIMP1, MUC3A, PDZK1IP1, LMO7, HLA-DRA, PLAUR, TFF3, FAT1, MT-ATP8, GBP3, INPP4B, EZR, SAA1, TMPRSS4, FGD6, CGN, TNFRSF6B, SPINT2, ITGA3, ST14, FUT3, GBP4, SAA2, TSPAN1, CTSS, ZG16B, DNAJB4, LLGL2, BBC3, SMIM31, FLNB, TNFRSF21, H2AC6, CD74, CLDN4, KRT19, C3, KLF5, PSME2, TAP1, CFD, BIRC3, CCDC68

Column: mmc3.xlsx-Enteroendocrine_Cells-gene
Genes (160): MAFF, ERO1B, RBP1, TMEM176B, GC, CCKBR, SYT4, NFASC, MYO1B, GPRIN3, TP53INP1, HTRA1, SCG3, QDPR, DSTN, ENPP1, DEPP1, ELAPOR1, SNAP25, PAK3, HEPACAM2, WFDC2, CNKSR3, BEX5, MDK, ATP6V1B2, CDKN1C, KCTD12, GCNT2, CPE, FGF14, TUBB3, RAB3C, SERPINA1, SSR4, FLNB, PTPRN, TCEAL2, VSTM2L, CACNA1A, SCG5, RIMBP2, CAVIN3, PDLIM4, FOXA2, CSRP1, GNAI1, MAST4, RFX6, SCGN, RAB3B, GPRC5C, ENPP2, GPX3, LY6H, PKIB, PROX1, SLC18A2, NOVA1, ITGBL1, CD24, SERPINI1, H1-10, MS4A8, PCSK1, ARFGEF3, SSTR2, HDC, PCLO, DSP, SLC7A5, IFI6, CAMK2B, KIF1A, CHGB, HSPB1, GADD45G, TAMALIN, GPR160, SYP, IGFBP5, BCAM, GFRA3, PSAP, ZNF331, NR4A2, SLC25A4, F10, CADM1, TM4SF5, VGF, RASD1, SCG2, DUSP5, BNIP3, LMCD1, MT1F, KLK11, ANK2, CADPS, KCNK3, SV2C, WNT4, SLC25A25, IRS2, PALLD, CELF4, RIMS2, SLC7A2, MAOB, DNAJC12, IRX3, NR0B2, ACSL1, CRYBA2, TMEM176A, CHGA, UCP2, SEC11C, SEZ6L2, CDC42EP3, SOX4, MAP1B, TPH1, TTR, ABCC8, ST18, HES6, BEX1, C12orf75, STMN1, CAMK2N1, IL20RA, ERLN, CLDN4, FGFR1, CCDC88A, EGR3, SLC38A11, GNG4, MSI2, PAM, PCSK1N, CPLX2, NPW, CDHR3, PEG10, DIRAS3, CDK5R2, BEX2, ALDH1A1, INSM1, SLC35F3, SMOC1, C2CD4B, DNASE1, APLP1, AZGP1, PSCA, RHOBTB3

Column: mmc3.xlsx-Foveolar_Cells-2-gene
Genes (74): AKR1C3, HLA-DPA1, HLA-DPB1, ANKRD36C, COTL1, AKR1B10, ANXA10, PI3, PIGR, MUC5AC, DUOX2, HLA-DRA, CA9, HLA-DQB1, REG3A, GDF15, ANKRD22, ORM2, LCN2, SPINK1, ISG20, ZG16B, AKR1C1, HLA-DQA2, RFLNA, DUOXA2, CA2, CXCL17, CXCL2, S100P, VSIG1, RNASE1, BLVRB, MSMB, PDK4, CXCL3, FCGBP, HLA-DRB1, BIRC3, TFF2, HLA-DMA, SOD2, CFB, IER3, REG1A, CTSE, ASRGL1, ID3, TFF1, CD74, GKN2, ZC3H12A, CXCL8, CYSTM1, CD24, GOLM1, CLDN18, GLUL, LTF, HLA-DRB5, FAM3D, SERPINA3, PDZK1IP1, ID1, TMC5, HLA-DQA1, GPX2, KCNE2, AKR7A3, MUCL3, SGPP2, TMPRSS2, SDC4, BMP2

Column: mmc3.xlsx-EAC-04-gene
Genes (114): CYB5B, PTTG1, KRT7, IER5, JUP, CACYBP, TSC22D1, DSTN, HSPA1B, KRT19, HSP90B1, HSPD1, TGFBI, PPA1, CRIP1, DDIT4, SLC1A5, PMEPA1, CMSS1, NPW, P3H4, LY6E, IL32, MIEN1, EXPH5, HSP90AA1, HSPB1, GGH, HSPA8, SLC38A1, TNFRSF12A, IFI27, KRT23, HSPA5, HMGA1, S100A11, HSPA1A, CDC25B, CLDN3, CKS2, PRAP1, AGPAT2, ENO1, ISG15, PDLIM4, STMN3, MIB2, MT-ATP8, CD9, ACTN1, DNAJC15, PLCG2, MMP7, TNNC2, RHOBTB3, BAMBI, TGM2, DST, RAD21, TPM2, PRSS21, ATP1B3, FLNA, WFDC2, SNRPF, TPPP3, LAPTM4B, MUC20, MAL2, SQLE, CAPG, RAN, SCD, ASCL2, ZFAND2A, EIF1, SURF6, NRP2, BBLN, SLPI, DNAJB1, FKBP10, DMKN, KLK6, MRPS12, ENGASE, DPEP1, MLEC, TIMP1, KLK8, MDK, SPINT2, CTSZ, PRSS3, KRT17, SYNGR2, HSPE1, TOMM40, HSPH1, SERPINH1, PAWR, TXN, FKBP4, AREG, KRT20, PSME2, DSG2, LSM4, PERP, CHORDC1, CALD1, ACTL8, DUSP2, UCHL3

Column: mmc3.xlsx-intestinal_metaplasia-gene
Genes (80): SLC39A5, CDC42EP5, AOC1, PHLDA2, NUPR1, BHLHE41, SOD3, CMBL, PHGR1, ONECUT2, VIL1, PRSS3, GOLM1, CALML4, EPCAM, MT1G, SERPINB6, PIGR, CCND2, TCIM, ADH1C, MUC3A, CLDN4, CDHR5, AMN, TPD52, SLC3A1, PPP1R1B, TSPAN8, TMEM54, LIMA1, S100A10, GP2, TFF3, CPS1, TMEM45B, MALL, MISP, LGALS4, CTSS, MUC13, OLFM4, CCL15, PRAP1, CLDN7, TSPAN3, TPM1, F3, ATP2C2, LEFTY1, CFTR, TRIM54, MUC17, REG4, CLDN15, ANPEP, CDH17, PLCG2, CEACAM6, CLDN3, CES2, ISG15, ANXA4, JPT1, CAMK2N1, AK1, CYP3A5, LGALS3, AGPAT2, HSD17B2, AGR3, FAM3D, CDX1, ETHE1, CD55, FABP2, FCGBP, TRIM31, MT1H, CHST5

Column: mmc3.xlsx-Chief_Cells-gene
Genes (66): GPRC5C, HERPUD1, GDF15, NR2F2, PGC, DCXR, ARHGAP18, FMOD, C16orf89, ID4, FUT9, HOMER2, TMEM97, SLC12A2, LIPF, PHGDH, THSD4, PDGFA, TGIF1, CXCL2, PLIN5, COBLL1, IRS2, FLRT3, PTPRZ1, TMEM238L, MECOM, IER3, MAFF, CLU, NTN4, CDKN1C, RASD1, TOB1, PGA3, KCNE2, XBP1, SORBS2, MUC6, IL33, CREB3L4, ZNF331, PCDH9, RGMB, H1-10, PDK4, GSTM3, ADAM28, CST3, PDIA2, PIK3C2G, SPDEF, AZGP1, PGA4, PGA5, RND1, GLUL, TSC22D1, ARFGEF3, C2CD4B, RNASE1, TCEA3, CD24, CXCL3, CA9, ELL2

Column: mmc3.xlsx-EAC-02-gene
Genes (178): CYP2W1, SMS, MT-ND6, KRT18, EPCAM, ECM1, LBR, TYMP, CACYBP, HLA-DRB5, ASS1, NOXO1, TSPAN8, ZFAND2A, KLHDC7B, DNAJB4, GBP5, HSP90AA1, IDO1, STAT1, TOP2A, CCL20, HSPA8, PLAAT4, HSPA1B, MRPL13, BBLN, SLC12A2, WNT10A, CKS2, TMPRSS3, VSNL1, MUC16, DSC2, SERPINB9, IER5, WNT11, TRIM31, FERMT1, CALB2, HSPE1, KRT7, SAA2, PMAIP1, MSI2, SLC5A3, PPA1, SREBF1, WARS1, KLK10, DDIT4, CKLF, HOXA9, TAP1, DNAJC15, SULF2, LCN2, AOPEP, CDKN2A, TAP2, MAD2L1, HLA-DRA, CGAS, HYPK, SCD, BAG3, CLDN4, TNFRSF18, STEAP1, CEACAM5, TNFSF10, AHCYL2, PLEKHS1, HSPH1, RARRES1, SMC4, PROM1, PSMB8, TRIM29, STMN1, COXFA4L3, CXCL1, GCNT3, HOXB6, KRTCAP3, PERP, MROH6, HLA-DPB1, IL32, RTKN2, ANXA2, LAP3, TNFRSF6B, HLA-DQA1, PLK2, SNRPA1, MKI67, RAD21, DNAJA4, HLA-DPA1, UBE2S, TUBA1B, CLDN3, TYMS, CTSB, SYT8, NOS1AP, HLA-DQB1, KRT8, CLDN7, COX6C, ACBD5, CD74, CCDC34, EIF5A, DIO3, SERPINH1, LY6D, HSPA6, SAA1, EREG, HSPD1, LRRC8A, SLC2A1, SLCO1B3, DSG3, LY6E, CD46, IER5L, HMGB2, ANP32E, SOD2, HLA-DMA, KRT16, SERPINB6, PKM, RNF213, HLA-DRB1, PDZK1IP1, CD109, ARL6IP1, KRT17, MXRA5, FOXC1, S100A6, DSG2, HMGA1, MT2A, DNAJB1, GAL, SERPINB5, MIA, SNORC, CENPF, SLC25A37, CD9, GJB2, EPSTI1, MGST1, PSME2, TNFSF9, PTTG1, AKAP12, STEAP2, H2AZ1, GBP4, PON2, IFITM1, S100A14, LYN, ABHD2, DUSP2, S100A16, PHGR1, BAMBI, GGH, TUBB4B, ITGA6

Column: mmc3.xlsx-Foveolar_Cells-1-gene
Genes (52): ALDH3A1, MUC1, MT1M, ID1, GPX2, TFF1, NQO1, ID3, SPINK1, BLVRB, MUC5AC, SSR4, SULT1C2, TFF2, MUCL3, CAPN8, CTSE, FOXQ1, JCHAIN, AKR1B10, UGT2B15, FABP5, ABLIM1, CXCL17, IGFBP2, ADH1C, SYTL2, MSMB, CRIP1, TRNP1, MT1G, CLDN18, PSCA, LYZ, VSIG1, BCAS1, GSTP1, CA2, MUC5B, BPIFB1, GSTA1, VSIG2, MLPH, ARL14, HPGD, TSPO, ANXA10, S100P, CYSTM1, CYP3A5, AGR2, TESC

Column: mmc4.xlsx-A_BE_GFN_group_vs_IM-gene
Genes (940): YPEL2, MGST1, IMPDH2, ME2, RRAD, ODC1, MARCHF3, KCNK5, DDIT4, CKB, ACSL1, TJP3, CYC1, TMEM171, FAM3D, IDH2, COBLL1, AOC1, TRABD2A, H2AC6, CLDN4, HLA-DRB1, TXNRD1, A1CF, MSMB, TYMP, PRXL2A, STXBP6, AK1, RHOV, GPR160, MYC, TSPAN13, HPGD, SMPD3, ATP6V1B2, IL1R1, PCK1, ANKRD36C, TPMT, PLK2, MX1, BCL10, SORBS2, LYN, B3GNT7, RFLNA, F11R, F3, FCGBP, LGALS9, ARHGEF38, RALGAPA2, PDLIM1, CITED4, LIPH, TOX3, ANKRD37, IDH1, ACBD5, IL18, SLC5A1, MUC20, HMGN5, TUBB2A, LCN2, ADH6, TPM2, ITGB8, SLC67A1, LRG1, TFPI, CD55, NQO1, ARHGEF35, IMPA2, DMKN, LGR4, ARRB2, CYP2S1, FMOD, ISG20, CRELD2, LY75, DPP4, HSP90AA1, TNFRSF11A, HMGB3, MGST2, HSD11B2, TXN, SMS, GJB1, PPP1R16A, SPATS2L, MUC6, VDAC1, CRYBG1, PHLDA1, GPRC5B, SGMS2, RARRES1, MYOF, AOPEP, HBEGF, MIA, CLDN15, PPP1R14B, SMAGP, DCAF13, H1-0, HES6, CAPG, ELL2, BBLN, ASAH1, NAMPT, FKBP11, CD24, QDPR, H1-10, MYEOV, ATP1B1, ERO1A, MDM2, CSTB, TFF2, SLC6A8, FAT1, PLEK2, RASEF, MRPL14, RAP1GAP, TRIM31, DSC2, EPHA2, LY6E, S100A14, COL27A1, ITM2C, RGS3, CCDC68, PHGR1, TMEM176A, EGR3, IRS2, PKP3, PNP, PIK3R3, CMBL, BNIP3, EIF5A, CD82, ONECUT2, RETREG1, SFN, C6orf141, FOXA1, HOXB7, F5, HEPH, NT5C3A, ADAM9, ADIRF, CD2AP, ID1, MISP, NIPAL1, CEACAM6, CLRN3, CHPT1, GALNT3, CMSS1, SPIRE2, TSPAN1, RARRES2, TSC22D1, HMGCS2, SHD, BIK, LRRC75A, SH3PXD2A, PROM1, SMIM24, INSIG1, CAPN6, A4GNT, SDCBP2, PAWR, B3GNT5, NCOA7, EIF1, ST14, SLC60A1, GSDMB, GIPC1, RNF213, DNAJB1, MTUS1, FBLIM1, FBXO32, EFNA1, PELI1, IL32, MRPS35, ADAM28, SOD3, SOX21, TOM1L1, CYBRD1, MT1M, CFTR, SLC39A5, EPS8L2, SREBF1, IFI27, FOSL1, PLLP, OLFM4, CHCHD10, TKT, LAMB1, CXCL16, CDS1, SEMA4A, VSIG2, CLDN18, SNORC, CBLC, CKMT1B, UBE2S, CD74, MAOA, SH3RF1, CLDN7, STMN1, CDH1, NTN4, PRKCI, TMEM141, LACTB2, IHH, HLA-DPB1, HSP90B1, ZNF503, CKS1B, MT-ATP8, SOX4, MFSD2A, NPDC1, KLF5, CDKN2A, GOLM1, RNF43, SERPINB1, SHROOM3, MUC17, TGIF1, CTSB, PRAP1, ATP1B3, PDK4, TXNDC5, PLCB4, ANP32E, VDR, IRF7, C19orf33, GSTA1, USP53, CTSS, EPS8, WEE1, ATP5MC1, MPZL2, CHP2, MUC1, LAD1, GCNT2, REG1A, TUBB4B, GDF15, IGF2BP2, CORO2A, CST3, ZNF703, PDIA2, GPT2, CXCL8, ALDOB, PTGR1, IER5, BNIP5, SLC16A10, TUBA1B, SAP30, GBP3, SOWAHC, SPINT2, SRD5A3, CDH17, MRPL13, RND3, CA2, RASSF6, ANXA2, FERMT1, TRIB1, LAMA3, MTHFD2, TAP1, MYO7B, ACE, FAM20C, CTSL, EPAS1, FUT6, FXYD3, NR2F2, HLA-DRB5, TMC4, CHMP1B, CLDN1, HPN, CAPS, ZNF331, RNF19B, CORO7, WNK2, PYGB, PPP1R14D, YOD1, CFD, KRT8, CMTM4, TMEM238L, SDC4, CDC42EP5, LRATD1, AGR3, TBX3, HDHD3, BMAL2, AGPAT5, PERP, BBC3, KCTD12, GALNT6, LBR, ALDH3A2, DSG2, KLHL23, SLC35A3, DDC, PRSS3, SH3BGRL2, CXCL2, HSPH1, HOMER2, RHOBTB3, PSME2, LGALS4, RAB25, CFB, PTGFRN, SULF2, TMEM238, OCIAD2, SPINK1, PLAC8, MGAT4B, OTC, CES2, EPS8L1, SLC22A23, MT1X, AQP5, TMEM45B, PMEPA1, MS4A8, SLC40A1, CAPN5, FHL2, AKR1C3, MET, CCL28, SNRPF, XBP1, GAREM1, CDKN2B, HSD17B2, MIEN1, PTGES2, JUP, TRAP1, RBM47, RNASE1, CYP51A1, F12, BIRC3, GJB2, STARD10, LGALS3, IFI30, TIMP1, TNFRSF12A, GLUL, TMEM54, EXPH5, PLD3, PLCD3, MYO1E, MAPK13, PPIC, KRT18, SLC45A4, TIFA, CLIC3, ABHD11, AKAP1, ACY1, RHPN2, EDN1, PKM, ITGB4, SULT1B1, TMEM132A, THSD4, TM4SF1, TUBB, MBOAT2, INSR, DNASE1, SLC44A4, CALU, PARD6B, MEP1A, HMGA1, KRT7, GADD45A, CLU, TRIM54, MARVELD3, RAPGEFL1, COX6C, UGCG, POF1B, SLPI, PPARG, BCAS1, UPP1, FTL, IYD, IL33, TCEA3, STAT1, ANPEP, CTSZ, ZG16B, PDGFA, COTL1, TST, HGD, CTSC, PTPRZ1, AHCY, SLC38A1, TFRC, HSPA1A, GPT, ADM, SQLE, OVOL1, SRPK1, ACOT7, IFT172, EYA2, MAP3K13, CTSH, AP1S1, PRDX4, PGC, ABCC3, UGT2B15, TRIM16, ISG15, EMP1, SLC6A20, GCNT1, ARL6IP1, ISOC2, TMPRSS2, ITGA6, NHERF1, AREG, SLC16A7, MEST, ENC1, HNF4G, NR0B2, OAF, FNIP2, RCAN1, EPPK1, SLC12A2, VCL, FILIP1L, EHF, OLA1, ITPKC, SLC1A5, S100A16, TRAK1, SDC1, CXCL3, WNK4, GP2, ID3, SERINC2, ENTREP1, CDX1, ITM2A, MMP28, TMEM106C, HIF1A, TOB1, FUT3, TSPAN3, KCNN4, MAL2, SLC9A4, MALL, PITX1, CTTN, ID4, ARHGAP32, ENAH, PLIN5, TAP2, IQGAP2, MUC5B, PDZK1IP1, SLC25A37, MUC4, REPIN1, LIPF, SLC20A1, APOL1, BAIAP2L2, MUC5AC, SOX9, DSP, CHRM3, CLIC6, SEC11C, CDCP1, SDF2L1, FUT9, GSN, LIME1, GALNT12, H1-4, S100P, TMEM63A, CCND2, DACH1, SLC38A11, S100A11, EPHB3, SVIL, CDHR5, JCHAIN, SLC39A4, FLRT3, SEMA4G, SOD2, CTNNAL1, MT2A, JPT1, KRT19, EZR, CENPX, AP1M2, ITGA3, SH2D4A, ALDH1A1, ANXA10, SELENOP, SSR4, SURF6, PLCE1, GCNT3, MXD1, MAFF, C12orf75, CCDC34, SEMA4B, CERS6, EFNB1, CA9, LDLR, C1QBP, ASL, CKLF, CGN, RAP2B, REG4, CASZ1, MT1E, PHLDA2, GLRX, ELF3, H2AZ1, GRN, MAP7, MUCL3, HNF4A, GMDS, RNF128, TMED6, SERPINB6, EPSTI1, DEPTOR, MECOM, CCL15, PBLD, BTNL8, LYPD6B, GADD45G, SCNN1A, PPFIBP1, CKMT1A, IGFBP4, FBP2, DUSP6, FLNB, SLC9A2, PTPRF, IFI6, CDHR2, SERPINA1, CRIM1, MCF2L, SLC25A5, FNBP1L, TSPO, MCM7, CALML4, GCHFR, IER3, FABP2, HSPA1B, IGFBP2, RGMB, CXADR, VSIG1, POU2AF1, CREM, MYO1B, HES4, SMIM31, C16orf89, TMEM92, ATP10B, USH1C, MACC1, ALCAM, MED24, MSMO1, EPN3, C2CD4B, DST, CYSTM1, SEPTIN11, CDC42EP1, MDK, CFI, INAVA, IGFALS, ANKRD40CL, PGA5, BCL11B, TMEM97, BOP1, ABCC5, MID1IP1, EHD1, PAFAH1B3, WFDC2, PIGR, PLS1, BHLHE41, SLC3A1, PLBD1, HSPA5, FBP1, CEACAM1, OASL, CPS1, TENT5C, AHCYL2, S100A6, AGR2, ARHGAP29, CGREF1, FRMD4B, GATA6, MATN2, C1GALT1, TFAP2A, IL20RA, ENTPD5, PPP1R12B, PRR15, ERLN, TRNP1, BAIAP2, LIFR, SHH, SLC2A1, ARRDC4, TESC, CD9, NFIB, AGPAT2, ATP2C2, MUC3A, TMPRSS4, LYZ, PON2, BICDL2, RNF39, TFF3, HLA-DMA, MLEC, CNKSR3, PLPP2, ARHGAP18, DDIT3, PGM2L1, METRNL, OAS1, TCIM, PSCA, MT-ND6, CXCL1, ANXA3, ANK3, ARHGDIG, COXFA4L3, ADRA2A, DNAJC15, TFF1, GPA33, MPST, NPNT, GUCY2C, SI, CDKN1C, S100A10, MYH14, CTSV, ERO1B, NEDD4L, EPS8L3, PXMP2, MX2, MYRF, SERPINB5, BPIFB1, CRIP1, AZGP1, TUFT1, RASD1, PRSS23, HKDC1, PTPRH, DEPP1, ZFAND2A, KITLG, DCXR, WWTR1, LEFTY1, LTF, TTC39A, ADH1C, VIL1, MYO5B, TPM1, LRATD2, MUC12, LAP3, TINAGL1, CTSE, IRAK3, ANKRD22, ECHS1, PSMB8, CLDN3, ARHGEF28, PKDCC, LIMA1, PRR15L, LPCAT4, SPDEF, MUC13, LSM4, TPD52, CAMK2N1, QSOX1, H4C3, MSI2, SLC37A1, ME1, ERRFI1, FOXQ1, GSTM3, NR4A2, GIPC2, AKR1B10, BCL2L14, ALDH3A1, ACSM3, PAPSS2, COL17A1, SMCO4, RND1, MARCKSL1, LMO7, ASS1, ETHE1, MT1H, DNPH1, KCNK6, BMP7, HERPUD1, BLVRB, MIB2, SLC30A1, EPCAM, ORM2, FAM241A, ANXA4, CEACAM5, TSPAN8, GPRIN3, RPL22L1, GPRC5C, HSPE1, CXCL17, PLAUR, PSAP, HSPD1, MRPL12, CLMN, CYP3A5, CREB3L4, PGA4, PLA2G10, SRGAP1, TRIM15, TM4SF5, KCNE2, RAMP1, LLGL2, RNF152, ST6GAL1, GFPT1, TMC5, PYCR1, PGA3, PPA1, LXN, CDCA7L, BACE2, HSPA4L, RHBDL2, SPINT1, SNTB1, SIPA1L2, GALNT4, TACSTD2, MSLN, AMN, PDIA4, ATF7IP2, DBNDD2, ENO1, CSRP1, KCNE3, GC, MT1G, PHLDA3, NBL1, SORT1, HOXA10, STK39, NUPR1, SLC16A3, KLK11, MYO1A, AXDND1, PKIB, YWHAH, LGMN, OTULINL, PHGDH, EIF4EBP1, H2AC25, TNFAIP8, ANKH, CD68, CHST5, PPP1R1B, DNAJA4, HSPB1, STAP2, ACTN1, MCRIP2, UCP2, SLC7A8, NMU, SAMD5, PRSS22, PIK3C2G, KDELR3, SLMAP, NHERF2, RAB11FIP1, PAM, NT5E, TXNDC17, NAPRT, TMEM176B, TGFBR2, DEGS2, PLCG2, CDX2, CAVIN3, TRIM2
